Paper: PMC4489927
Source: Rummagene, which extracts columns of genes from supplementary tables. Genes are given as human symbols even where the study used another organism, and not in the table's order.

Column: pone.0131818.s003.xlsx-Sheet1-Unnamed_3
Caption: lincRNA gene-neighborhood conservation for the 142 lincRNAs in humans and 30 other species (see **S2 Table**)  Gene-neighborhood conservation of lincRNAs expressed during human neurogenesis.(XLSX)  Click here for additional data file
Genes (119): ABCC4, ABRACL, ANKS4B, APC, ARHGAP11A, ARNT2, ATP23, BCL11A, BMPR1B, C20orf202, CABP7, CCDC54, CCNG2, CD81, CDH2, CELF2, CENPC, CENPK, CHD9, CMPK2, COL18A1, CTNNA3, CUL1, CUX2, CXADR, CYSRT1, DDHD1, EFR3B, EIPR1, EMX2, ERCC4, FAM135B, FBXO34, FLRT2, GALNT10, GARIN2, GNAI1, GRAMD4, GRHPR, HMGB2, HSD17B12, HSFY1, HSPA1B, HTR2A, HTR5A, ID2, ID4, INTU, JAG2, KCNH8, KCNN3, KCNQ2, KCTD21, KLF3, LHX2, LOXL1, MN1, MOXD1, MSRA, NACC1, NBPF15, NCMAP, NEUROD2, NHSL3, NIFK, NR2E1, NR2F1, NRG3, PDCD6, PDE4C, PDE6B, PELO, PFKP, PIK3C3, PKIA, POTEB, POU3F2, POU3F3, PRAG1, PRDM16, PRKCQ, PROM1, PRPF18, PTCHD4, RAB2A, RFLNA, RFNG, RHCG, RIN2, RND3, RRS1, SALL3, SEMA3B, SEZ6L, SFMBT2, SH2B3, SHISA3, SLC39A11, SOX1, SOX9, SPACA3, SPACA7, SUCLG2, SYN3, TDRD7, TICRR, TLL1, TLN2, TMEM14A, TMEM200C, TMEM260, TMEM98, TPPP, TRIM45, TSNARE1, UBE3A, ZFHX4, ZMIZ1, ZNF706

Column: pone.0131818.s003.xlsx-Sheet1-Unnamed_4
Genes (123): ACTRT2, ADAMTS6, ADAR, ADARB2, AGA, ALG8, ARRDC3, BEND4, BEND7, C2CD4B, C7orf33, CA8, CBLB, CCN2, CCNI, CD24, CD38, CDK12, CELF4, CELSR1, CEP72, CHRNA4, CHRNA7, CLASP1, CPE, CRH, CRYBA4, CTDSP2, DCXR, DEFB4A, DENND1A, DLGAP5, DNAJC27, DSC3, EPB41L3, EPB41L4A, EPHA5, ESD, FAH, FANCL, FAT4, FBXO7, FERMT2, FRMD8, GALR1, GATA3, GNAI2, GPHN, GPR132, HNF4G, HSPA1A, ISL1, IVD, KBTBD8, KCNJ2, KHDRBS3, MAGI2, MFAP3, MMADHC, MMS22L, MYL2, MYO18B, MYO1D, MYT1L, NF2, OPN5, OSTM1, PAXIP1, PDLIM5, PDZD8, PELI2, PEX2, PFKFB3, PHETA1, PIGG, PLXNA2, POFUT2, POLG, PPIAL4D, PRIM2, PRKCQ, PTP4A3, PTTG2, RAB3A, RCAN3, REEP3, REPS1, RHCG, RNF144A, RNF144B, RNF208, RPS24, SAP30, SATB1, SDHA, SEL1L, SH2D4B, SHISA9, SLC24A3, SNURF, SOX1, SOX11, SOX21, SOX9, SPACA7, SYNC, TBC1D21, TMEM182, TMEM74B, TMEM98, TNKS, TOX3, TRAM2, TRMT1, TSPAN32, TTC17, TTF2, USP25, YWHAZ, ZCCHC7, ZNF664, ZNG1F, ZP2
